Gene lists read by software from the paper's tables and supplementary files (Rummagene). Names were converted to human gene symbols, whatever the organism studied; row order is not kept.

Genes (10): SPI1 SELL FCER1G PLEK FCGR3B TYROBP MNDA LILRB2 LCP2 ITGAM
Column: 41598_2024_Article_52625.nxml-Table_1-Closeness

Genes (10): SPI1 LILRB2 PLEK TYROBP LCP2 HCK FCGR3B MNDA FCER1G ITGAM
Column: 41598_2024_Article_52625.nxml-Table_1-Degree; 41598_2024_Article_52625.nxml-Table_1-MNC

Genes (10): LILRB2 HCK TYROBP SPI1 ITGAM LCP2 MNDA FCER1G CD53 CYBB
Column: 41598_2024_Article_52625.nxml-Table_1-MCC

Genes (152): PLCD1 FAM78A C2 LY96 CCL2 PNP FCRL1 FCGR1A GPSM3 RNASE6 IFITM2 TNFSF13B STAP1 EVI2A IFI30 CR1 LST1 KMO RASGRP1 RGS18 SAMSN1 ERBB4 FFAR2 FPR2 CLEC4A TYROBP FERMT1 IL18BP CXCR4 CLC IL1R2 POU2F2 EVI2B FPR1 C3AR1 C5AR1 CCL11 CSF3R FGR MAP3K8 LAT2 LTB IGSF6 GPR65 STX11 CST7 NRG4 LGALS9 CYTIP TNFSF8 CD48 LYN ITGAM ADM CXCL2 BCL2A1 PLA2G7 PLEK NFKBIZ CRISP3 SIX2 CLEC4E FCGR3B TIMP1 IKZF3 SLIT2 CD79A CCK HCK BIRC3 GPR84 MST1R IL2RG SIGLEC7 CLEC7A FCN1 FCER1G C1orf162 CCL19 CTSS MZB1 TNFSF14 KCNJ2 MSX2 CYSLTR1 CCR6 CD69 MNDA P2RY13 EGR2 MMP12 JAK3 SERPINA1 PLXNC1 SDC1 LCN2 SALL1 FCGR2A GREM1 SPI1 CXCL13 ICAM1 LILRA6 LCP2 CD53 SELL NCF4 RNASE2 CFP CD6 WIPF1 BIN2 ARHGAP9 CIDEA TNFAIP3 CSF2RB ADAMTSL3 CD37 LCP1 CCL8 CHI3L1 LILRB3 VNN2 CCL18 TNFRSF9 PLAC8 ALOX5AP PIK3AP1 SLAMF7 VNN1 WAS LILRB2 GNG2 PLEK2 UBASH3A DOK3 RHOH FSCN1 TFEC AQP9 FGFR3 GRAP TMC8 PROK2 CYBB CCR1 LTF SRGN ARHGAP15 IFITM3 ZNF711 GAPT
Column: 41598_2024_52625_MOESM2_ESM.xlsx-Supplemental_Information_4-name; 41598_2024_52625_MOESM2_ESM.xlsx-Supplemental_Information_4-shared_name

Genes (194): CD6 ALOX5AP MAP3K8 TM7SF2 P2RY13 IFITM3 GPSM3 TIMP1 SP6 CYBB IL18BP FCN1 GAPT SDF2L1 CIDEA CD48 CD53 RHOH SLAMF7 TNFSF14 EGR2 FAM78A FGR BIRC3 PLA2G7 CCL18 TFEC VNN2 CCL8 CLEC4E IGSF6 SELL TYROBP CD37 CCL11 LY96 CR1 LILRB2 SAMD9L APOBEC3A GREM1 ACOT7 CLMB FPR1 EVI2B C3AR1 RNASE6 CYSLTR1 LGALS9 MMP12 EVI2A SERPINA1 CHI3L2 ZBTB10 ITGAM SIX2 FMO3 FERMT1 RASGRP1 SIGLEC7 GPR18 VNN1 CPEB4 LCN2 SALL1 SRGN WEE1 RNASE2 BIN2 HCK ARHGAP15 CXCR4 LTB PDE4B SLC46A3 FCER1G SLIT2 LILRB3 POU2F2 IKZF3 TMC8 CST7 CLEC7A SCUBE2 FCGR1A PNP PLEK PARD6B FSCN1 SDC1 LTF WIPF1 IFITM2 GRAP CLC TNFSF13B PROK2 CCK FFAR2 FGFR3 MZB1 NDFIP2 C2 DOK3 RGS18 CPA6 LCP2 PLXNC1 FPR2 REPS2 TNFSF8 SLC5A7 AEN C5AR1 JAK3 TNFAIP3 SPI1 LST1 CCL2 FCGR2A PERP NRG4 CYB5R1 STX11 CFP CXCL13 CCR6 MSX2 SLCO5A1 CSF2RB IFI30 PIK3AP1 PLCD1 SERPINB9 FCGR2C ZNF711 ERBB4 ADAMTSL3 HIF3A WAS SRM STARD4 VMP1 GPR65 SAMSN1 LILRA6 CD69 SNX10 CSF3R TMEM255B CD79A STAP1 LYN CCR1 CMYA5 KCNJ2 CLEC4A PKP3 TNFRSF9 ADM ARHGAP9 CRELD2 UBASH3A FCGR3B MMRN1 PLEK2 MST1R SPINK7 IL1R2 ICAM1 PIM2 GNG2 NCF4 NFKBIZ LAT2 LCP1 CYTIP CXCL2 IL2RG MNDA DEGS2 BCL2A1 CTSS GPR84 TMEM71 ENPP6 CRISP3 AQP9 FCRL1 PLAC8 CCL19 PDK1 CHI3L1 KMO
Column: 41598_2024_52625_MOESM3_ESM.xlsx-subnetwork1-DEGs_symbol

Genes (110): CEBPB YY1 INSM1 MAX NHLH1 TP63 RELA MYB FEV TFAP2C NR2C2 E2F4 HNF4A ZNF354C FOXO3 NKX3-2 TEAD1 NR2F1 STAT1 FOXL1 ARID3A E2F6 NOBOX CD53 CMYA5 FOXD1 SREBF1 NFATC2 TFCP2L1 IRF2 SOX5 PRRX2 SOX10 EGR1 CR1 TMC8 E2F1 NRF1 HNF1B SREBF2 FOXI1 NFIC PLAG1 SOX9 CTCF NR4A2 GATA1 RREB1 FOXF2 ELK1 SLAMF7 EN1 IRF1 BRCA1 PPARG NKX3-1 SPIB JUND PAX6 KLF4 PDX1 FOXA1 SRF GPR84 NR3C1 USF1 FCRL1 MEF2A HLF ARNT NKX2-5 TFAP2A CD69 PIM2 PAX2 PBX1 REST ESR1 CCL19 TP53 SOX17 NR2E3 STAT3 NFIL3 KLF5 USF2 REL GPR18 JUN CTSS NFYA NFYB GATA2 HINFP ESR2 PRDM1 CD79A FOXC1 CREB1 ELF5 GATA3 HOXA5 FOS MYCN RUNX2 NFKB1 ELK4 POU2F2 SRY SP1
Column: 41598_2024_52625_MOESM3_ESM.xlsx-subnetwork1-Transcription_Factors_symbol

Genes (81): BIRC3 SDC1 PARD6B PLXNC1 TNFRSF9 CCR6 CYTIP RNASE6 IFI30 MAP3K8 ZBTB10 STARD4 ACOT7 CRELD2 CCL19 GNG2 LYN GREM1 SDF2L1 ZNF711 SNX10 ERBB4 CTSS CD69 KCNJ2 IFITM3 SALL1 SLC46A3 CYBB SPI1 TIMP1 MNDA HIF3A FGFR3 C5AR1 PIM2 ADM VMP1 NRG4 NFKBIZ IGSF6 PLAC8 TNFAIP3 WIPF1 EGR2 PLEK2 PERP TNFSF13B PNP PDK1 BCL2A1 FMO3 POU2F2 FSCN1 C2 SAMD9L CXCL13 CCR1 FERMT1 VNN2 EVI2A CXCR4 CXCL2 AEN RASGRP1 IL1R2 SRGN CPEB4 EVI2B IKZF3 PLA2G7 CCL2 SRM PROK2 ICAM1 NDFIP2 WEE1 CPA6 SERPINB9 LCP1 SAMSN1
Column: 41598_2024_52625_MOESM4_ESM.xlsx-Sheet2-DEGs_symbol

Paper: PMC10808107
